Paper: PMC5595316
Source: Rummagene, which extracts columns of genes from supplementary tables. Genes are given as human symbols even where the study used another organism, and not in the table's order.

Column: pone.0184192.s004.xlsx-Plan1-Unnamed_3
Caption: primarily affected by the compound. These genes are highlighted in Fig 2, and the **S2 Table**  Names of the corresponding S. mansoni homolog genes shown in the network of Fig 2, and summary of the effect of MG-132 on these genes in model organisms, as described in the literature.(XLSX)  Click here for additional data file
Genes (21): SOD2, ABCB1, DNAJC9, DNAJB12, DNAJB2, CCT2, PTEN, TXN, SPHK1, NOTCH1, RGS7, PRKACA, HRAS, PSMD6, HNRNPA2B1, RRM1, DNAJB13, NEDD8, FMR1, DNAJC15, PAX6
